Source: Rummagene, which extracts columns of genes from supplementary tables. Genes are given as human symbols even where the study used another organism, and not in the table's order.

Genes (5): CLMB, COX4I1, EMC8, GINS2, GSE1
Column: EPI4-10-942-s001.xlsx-Sheet1-Gene_symbol

Paper: PMC12163511
